Paper: PMC4465301
Source: Rummagene, which extracts columns of genes from supplementary tables. Genes are given as human symbols even where the study used another organism, and not in the table's order.

Column: 13020_2015_Article_38.pdf-3-Proteins
Genes (7): HDAC2 HDAC5 HDAC6 HDAC4 HDAC8 HDAC3 HDAC1
